Source: Rummagene, which extracts columns of genes from supplementary tables. Genes are given as human symbols even where the study used another organism, and not in the table's order.

Genes (22): AKAP13, BMPR1A, CDKN2A, FBXO31, GJC2, GOLGA6L2, HERC3, KANK2, KAZN, KLF9, KRABD5, LRP5, MED12, NOTCH1, NRAS, PARVA, PID1, PTPRD, SDK1, TBL1XR1, VPS13B, WIPF2
Column: 41375_2018_127_MOESM13_ESM.xlsx-Supplemental_table_2-Unnamed_2
Caption: BM samples obtained at diagnosis and remission from four childhood T-ALL cases (Supplemental table S**1**)  Supplementary tables S1-S7

Genes (21): ADPRH, BCAT1, BLOC1S6, CDKN2A, CNTN1, DDIAS, ELOVL2, FAT2, HRH4, LATS2, NKD1, NOTCH1, NSMCE2, SLC2A13, SLCO3A1, STAT5B, STON1, TMC5, UNC5C, USO1, ZFHX4
Column: 41375_2018_127_MOESM13_ESM.xlsx-Supplemental_table_3-Unnamed_2
Caption: BM samples obtained at diagnosis and remission from four childhood T-ALL cases (Supplemental table S**1**)  Supplementary tables S1-S7

Genes (18): ACOX1, ACY3, BCAP31, CMTM5, DOP1B, MRGPRX2, NLRP13, NOTCH1, NOTUM, PCDH19, PCDHA10, PEX26, PPP1R14C, RPL10, RPL26L1, TLL2, TNXB, VPS13D
Column: 41375_2018_127_MOESM13_ESM.xlsx-Supplemental_table_4-Unnamed_2
Caption: BM samples obtained at diagnosis and remission from four childhood T-ALL cases (Supplemental table S**1**)  Supplementary tables S1-S7

Genes (15): ABTB3, ACAD8, ANKRD36, BNC2, CDKN2A, CNOT3, FAHD2B, ICMT, N4BP2, PHIP, PIRT, PPP4C, RPL10, SIDT2, SLC6A18
Column: 41375_2018_127_MOESM13_ESM.xlsx-Supplemental_table_5-Unnamed_2
Caption: BM samples obtained at diagnosis and remission from four childhood T-ALL cases (Supplemental table S**1**)  Supplementary tables S1-S7

Paper: PMC5990522
